Paper: PMC7359467
Gene lists read by software from the paper's tables and supplementary files (Rummagene). Names were converted to human gene symbols, whatever the organism studied; row order is not kept.

Column: 13148_2020_899_MOESM10_ESM.docx-0-UCSC_RefGene_Name
Caption: Eight probes were shared among the three predictors and are depicted in Additional File **10**  Additional file 10. Supplementary Table 4. List of probes shared by the Skin-Specific, the Skin & Blood (H2), and the Pan-Tissue (H1) DNAm age predictors
Genes (6): CBX7, CELF6, FZD9, GPR25, KLF14, PIPOX
